Gene lists read by software from the paper's tables and supplementary files (Rummagene). Names were converted to human gene symbols, whatever the organism studied; row order is not kept.

Genes (39): FAU RPL10A RPL11 RPL12 RPL13A RPL18 RPL18A RPL19 RPL23 RPL23A RPL24 RPL26 RPL27A RPL29 RPL32 RPL34 RPL35A RPL36 RPL36A RPL37A RPL7 RPL7A RPLP2 RPS11 RPS13 RPS15A RPS17 RPS2 RPS20 RPS21 RPS23 RPS24 RPS25 RPS27 RPS27A RPS28 RPS5 RPS9 UBA52
Column: peerj-13-19713-s015.xlsx-Supplemental_Table_S8-Unnamed_1

Paper: PMC12288747
